Paper: PMC11228806
Gene lists read by software from the paper's tables and supplementary files (Rummagene). Names were converted to human gene symbols, whatever the organism studied; row order is not kept.

Column: mmc5.xlsx-Sheet1-Table_S4_Cluster_specific_genes_derived_from_PCA_distribution_for_each_of_the_3_tumor_cluster_segments
Genes (148): SEM1, ATXN2L, MED13, RPS27, RBBP4, SRSF11, NPIPB3, DYNLL1, SFPQ, LUC7L2, PSMB2, CYB5A, HNRNPA2B1, YWHAG, FKBP1A, HNRNPC, ARPC3, H3-3A, HP1BP3, SYNCRIP, CSDE1, PNISR, RPL6, HNRNPL, COX5B, HSPE1, PDAP1, FXR1, DARS1, ATP5F1B, YWHAE, BRD2, ATF4, PRKAR1A, ZFAND3, NPIPA1, H2BC5, TARDBP, GNB2, SF3B1, CDC42, HNRNPH3, FBXO11, HSPD1, ATP5MF, YWHAQ, HNRNPK, BSG, ATP2A2, DDX5, LENG8, PABPN1, PCGF2, SRP14, PRP4K, MRPS21, BANF1, HSP90AA1, HNRNPU, SRSF1, PTBP3, MED28, DNAJA1, UBE2Z, SEPTIN7, CLTC, RTN4, HNRNPH1, DDX39B, PCM1, NDUFA1, MATR3, STIP1, HNRNPA3, STMN1, SRP9, ELK4, PTGES3, BIRC5, PTOV1, TIA1, RPL34, FUBP1, OLA1, PCBP2, HNRNPD, TLE5, MKRN1, SEPTIN2, EIF4G2, ARL6IP4, SNW1, PTMS, H4C5, TUBA1C, MARCHF6, LSM7, XRN2, H2AC20, CSNK1E, DYNLL2, NONO, SRSF5, RPS24, CPSF6, XRCC5, UCHL1, PPIA, NEDD8, MSI2, WAC, CALM1, BCLAF1, DDX17, MORF4L2, CAPRIN1, TPM3, MDM4, ZNF207, CALM2, ARF1, PDS5A, GTF2I, PAPOLA, GDI1, BUD31, TMED10, TMED2, U2AF1, PRRC2B, SERF2, XPO1, IMMT, NUDC, EIF3C, CHCHD2, SEC61B, PCBP1, EIF1, HSPA8, STMP1, ZNG1B, FNBP1L, PTMA, DCTN2, CHCHD3, PCNP, CCT6A

Column: mmc5.xlsx-Sheet1-Unnamed_7
Genes (350): AFM, FAM181B, TAAR6, RORB, CATSPERH, SERP2, CRYBA4, CFAP276, SLC36A3, EPHA5, RASGRF2, IFNG, SLC27A6, TTC9B, ALPI, APOBEC3H, NT5C1B, DYTN, FAM47A, IRX4, FREM3, SLC46A2, ASB10, SMIM41, ONECUT3, ZNF831, SCN10A, P4HA3, GLIPR1L1, XKR3, RFLNA, TMEM266, QRFPR, TMPRSS11F, INSC, KIF21B, SPEM2, NTRK2, ELMOD1, PFN3, TDRD1, CCL20, CRYBB2, CCBE1, ZC3H11D, BMPER, SSTR2, ENPP6, SERPINA2, GABRA6, IZUMO1, CIMIP4, PSAPL1, MYL3, LRRC74B, LACRT, ARID3C, VSTM2A, HNF1A, GPR84, PRSS35, PP2D1, GPR82, SLC4A1, SPINK6, OR1K1, IGFBP6, NR4A2, CABP2, RIT2, PDCD1LG2, OOSP2, SERPINE3, SMPX, RPL3L, P2RX2, KPNA3, GPR174, COX6B2, TNP1, NIPAL4, SULT1C2, DEFB114, OR4A15, TTLL8, ABCA4, SLC22A6, MMP15, KCNJ5, FGF20, CCDC39, MYOT, APLF, SLC25A2, EHD1, CFAP100, SLC3A1, CRHR2, PTGDR, C5orf58, SPO11, OAF, KLK1, BEND6, PLA2G1B, DRD1, DLEC1, ANGPTL5, PRR30, PRSS57, LRIT2, TMIGD2, LDLRAD2, SPPL2C, CCDC69, GNAT3, STOML3, SNTN, CLEC2D, CPNE4, PPP1R14A, KLK8, FNDC8, EFHC2, SLCO1C1, MTTP, CES5A, DNAI4, GDAP1L1, MAGEB5, LIPI, SIGLEC15, IL17REL, KRT83, BPIFA1, SLCO1B1, TSPAN10, SLC30A2, GABRD, GATA4, A3GALT2, KRTAP13-4, SPATA31G1, MSC, KRTAP6-2, WFDC11, CHST8, SMIM2, GPRC5D, UCP1, CNMD, CYP17A1, EFCAB9, FABP2, GFAP, SLC9C1, FAM170A, TGM7, TULP2, PREX2, PNLIPRP3, RXFP1, TTLL10, ZIM3, RAB41, GCG, YY2, NPBWR1, TTC29, PIWIL4, CD7, CPS1, HEMGN, ASB11, TTLL2, ADAM29, AQP5, ARL14EPL, VSX1, FFAR4, XAGE2, ASIC2, C4orf17, FAM3D, SPMIP11, GALNTL6, SLC4A9, SYNDIG1, OPLAH, CCDC158, TKTL2, AQP2, GPR25, SLC26A1, CHODL, C19orf18, IL2, UPP2, AIPL1, RAD51AP2, TWIST2, SAMD7, HECW1, PPP2R2B, CYBB, IL4, CXCR5, DEFA5, KLHL30, FSTL5, RGS7BP, EGFL6, LMOD3, ERG, ONECUT1, KLHL35, FAM186A, SPEF1, VILL, IGFALS, MYL2, ZNF285, CPLX3, TAS2R41, SDR16C5, GABRG2, SLC52A1, HTN3, CORO6, FGF22, CFAP95, GPR119, ADH7, CLDN17, INCA1, MAGEB10, MS4A3, FAM216B, ST8SIA6, SBSN, SAG, KDM4D, ADRA1A, VDR, APELA, OR4S1, TAAR9, UTS2B, NLGN3, CYP24A1, PRR27, SHBG, MATN1, CCDC196, LMNTD1, SIX5, SPTA1, OR5D18, CSN1S1, APBB1IP, CACNA1F, CALML5, NR0B1, ADAMTS8, TRIM62, C2orf80, C18orf63, VN1R2, TINAG, HTR6, ALDH3A1, SPACA1, MYOM3, DAB1, XIRP2, DSC3, IKBIP, SLC22A16, INKA1, ALOX5AP, WTIP, RNASE9, GLDN, LHX8, WFIKKN1, TMEM247, FNDC11, TCL1A, IQCF6, ASPA, SI, OR4C16, CDC20B, MYBPC3, PPEF2, HES5, LRRC74A, COL20A1, SLCO1B3, LORICRIN, TNIP3, TRARG1, MS4A2, TAS1R1, LRRN4CL, KRT14, C1QTNF2, TEX11, CCDC60, CLCN1, S100G, CHST6, C4orf50, HDC, ALKAL1, LRRC55, PLPP7, DEFB116, SPP2, KRTAP19-2, GBA3, F11, TAS1R2, CCNI2, PLA2G4F, COXFA4L3, TRPM3, ZSCAN5C, OR5D14, ZFP42, SLC11A1, MYO1G, BEST2, WNK4, ADAD1, AGTR2, SPINK13, SOST, RBMXL3, CD300LG, CDH17, AGTR1, NTN4, ITGAE, TUBA3D, TAS2R16, TEK, CLDN10, ADH6, FBXO39

Column: mmc5.xlsx-Sheet1-Unnamed_14
Genes (243): ZNF146, NBPF11, FBRS, DNAJC22, CTNNB1, KMT2D, CCL4L2, ESYT1, RBPJ, OR8K5, OR8U1, CSF2RA, FAM3C, NUP210, CALR3, OR4K17, AK2, TOB1, OR4D10, ALKBH4, PLA2G4E, MCM7, PSG1, IMPDH1, TOMM40, HNRNPCL4, SLC22A25, RALBP1, TSGA13, PPIAL4A, MRPS17, PPP2R5E, ZNF625, OR7A17, FKBP3, AP3S1, ACTN4, SDHA, GET4, C7orf57, DDX42, ZNF417, MLXIP, NEMF, VPS13B, HDAC1, GALNT16, CEBPE, ANAPC2, STRC, FPR3, HMGA1, OR4C13, WASHC4, YAP1, MIP, SLURP1, COPZ2, TNK2, CAV3, RUNDC3A, HECTD1, USP17L17, THAP12, LASP1, TMEM82, OR6C2, ACACA, GOLGA8A, PPP1R14B, USP7, RSF1, STAT5A, NDUFB9, RTN3, VDAC3, MLX, CARD18, SLC25A21, ARF6, GLYR1, GAL, CSNK1G2, BAGE3, RPL7L1, ALCAM, KRTAP29-1, MTMR12, RER1, CTNND1, LBR, GOLGA6A, TSHZ3, SLC35E2B, CHIA, FADS6, STARD3, KLRC2, DPPA3, TMEM165, PSMD12, HOOK3, NLRP13, SRPK1, DCAF1, OR10G4, KRT31, MTF2, RAB1B, SEC61A1, PSMD2, TEX14, OR5M9, CREB3L1, LILRB5, ZNF776, TP53BP1, LGALS7B, NBPF14, SSBP4, POU2AF1, SMIM24, KRT76, ERO1A, ELL3, UNC45B, PROKR1, UBA2, AHCTF1, DDN, H1-0, FOXN1, CCDC88B, SLC20A2, SINHCAF, JPT1, MAP3K4, DDI1, XRCC2, ST14, DTL, TYRO3, CNOT9, SLC3A2, LGI4, DAD1, MPRIP, CD37, SELENOH, CSKMT, TBCB, C4orf46, OTUB1, NSD3, OR9A4, NFE2L1, PLEKHG5, PAF1, F8A1, OR7C2, PGD, RCC2, PPP4R2, SUPT16H, RASL11A, MBTD1, NME3, METTL3, GPHN, MEA1, LRP4, METTL2B, GOLGA6L6, WNT7A, CGGBP1, CNOT2, MAP4K1, APAF1, LSM14A, CHMP6, NDUFA3, PPP6R3, MMADHC, TMEM171, UHRF2, SLC6A11, DNAJC8, GNGT2, DUX5, MMP12, FBL, PATL1, MXRA8, FLOT2, CTBP1, IRAK1, TERB2, ANKRD36, PLAC8, NPHS1, MDFIC, PLSCR5, ETF1, RHOD, FOXD4L5, FCF1, C1QTNF12, CDKL1, ARHGAP35, ABCC3, HIC1, EPS15L1, ACAP2, PTPRA, PPIAL4F, TBX21, FNBP4, SPINK2, SIPA1L3, SUPT5H, WDR12, NUP205, MED29, SH3GLB2, ANKLE2, PTPN11, OR5M1, ZNF492, EIF3J, KIAA2013, ANP32E, TSPAN8, KANSL1, HLF, ELOVL5, MRPS26, JUND, RNASE11, ATP13A4, RBM4, SPDYE11, DUS1L, CCNQ

Column: mmc7.xlsx-Sheet1-Table_S6_Cancer_associated_fibroblasts_enriched_in_Hybrid-NE_NE_segments_associated_gene_signatures_from_various_groups_previously_published
Genes (32): NTMT2, WNT2, TIMP2, LRRC15, UAP1, ZNF469, C1QTNF5, CCN4, SLC24A2, SERPINF1, PLPP4, COL5A3, OLFML2B, C3orf80, TMEM176B, PRRX1, FIBIN, TIMP1, ADAMTS12, C1QTNF3, YIF1A, ITGBL1, ADAMTS2, SNAI2, FBN1, NTM, SYNDIG1, PRSS23, ISLR, FNDC1, GLT8D2, TPM4

Column: mmc7.xlsx-Sheet1-Unnamed_3
Genes (13): COL6A3, MMP14, SFRP2, SPARC, SFRP4, MMP11, AEBP1, COL5A2, TGFBI, COL10A1, CDH11, FAP, MXRA5

Column: mmc7.xlsx-Sheet1-Unnamed_4
Genes (7): HTRA3, TNFAIP6, P4HA3, ITGA11, MMP2, ASPN, LUM

Column: mmc7.xlsx-Sheet1-Unnamed_6
Genes (8): VCAN, THBS2, ANTXR1, INHBA, COL1A2, COL3A1, SULF1, COL11A1

Column: mmc7.xlsx-Sheet1-Unnamed_8
Genes (6): COL1A1, COL12A1, COL5A1, CTHRC1, THY1, POSTN

Column: mmc7.xlsx-Sheet1-Unnamed_9
Genes (9): SERPINH1, GJB2, HOPX, RAB31, BGN, CTSB, COMP, P4HB, RCN3

Column: mmc7.xlsx-Sheet1-Unnamed_10
Genes (28): ITGB1, PDLIM4, GREM1, ITGA5, ANGPTL2, RIN2, LMNA, C1S, PLAUR, SPON2, SERPINE1, CPXM1, TMEM119, CCN2, IGFBP3, EMP1, RARRES2, CRABP2, LGALS1, MORF4L2, SPHK1, DCN, MGP, TNFRSF12A, STEAP1, C1R, CYP1B1, ANGPTL4
